Gene lists read by software from the paper's tables and supplementary files (Rummagene). Names were converted to human gene symbols, whatever the organism studied; row order is not kept.

Genes (7): DFFA ABL1 SQSTM1 NFKB1 HTT BCL2A1 CASP7
Column: 44313_2026_162_MOESM1_ESM.docx-1-1; 44313_2026_162_MOESM1_ESM.docx-1-2

Genes (7): DPYSL4 BCL2L1 CASP9 NOL3 SYCP2 AKT1 IFNG
Column: 44313_2026_162_MOESM1_ESM.docx-1-2_1; 44313_2026_162_MOESM1_ESM.docx-1-3

Genes (6): DNAAF19 IGF1 MACO1 APAF1 EIF5B BCL2L11
Column: 44313_2026_162_MOESM1_ESM.docx-1-3_1; 44313_2026_162_MOESM1_ESM.docx-1-4

Genes (7): BECN1 PARP1 ESR1 APP IGF1R TNF CD40
Column: 44313_2026_162_MOESM1_ESM.docx-1-4_1; 44313_2026_162_MOESM1_ESM.docx-1-5

Genes (7): ATG12 TNFRSF10A FAS BIRC2 PARP2 CD40LG INS
Column: 44313_2026_162_MOESM1_ESM.docx-1-5_1; 44313_2026_162_MOESM1_ESM.docx-1-6

Genes (7): CFLAR ATG16L1 PIK3C3 TNFRSF11B FASLG BIRC3 IRGM
Column: 44313_2026_162_MOESM1_ESM.docx-1-6_1; 44313_2026_162_MOESM1_ESM.docx-1-7

Genes (7): PVR BMF JPH3 TNFRSF1A COMMD4 ATG3 FOXI1
Column: 44313_2026_162_MOESM1_ESM.docx-1-7_1

Genes (7): C1orf159 TP53 ATG5 RAB25 CTSB GAA KCNIP1
Column: 44313_2026_162_MOESM1_ESM.docx-1-7_2; 44313_2026_162_MOESM1_ESM.docx-1-8; 44313_2026_162_MOESM1_ESM.docx-1-9

Genes (7): GADD45A CTSS TRAF2 RPS6KB1 ATG7 CASP1 MAG
Column: 44313_2026_162_MOESM1_ESM.docx-1-9_1

Genes (7): CASP2 TXNL4B CYLD GALNT5 ATP6V1G2 S100A7A MAP1LC3A
Column: 44313_2026_162_MOESM1_ESM.docx-1-9_2; 44313_2026_162_MOESM1_ESM.docx-1-10

Genes (7): BAX MAPK8 GRB2 ULK1 SNCA DEFB1 CASP3
Column: 44313_2026_162_MOESM1_ESM.docx-1-10_1; 44313_2026_162_MOESM1_ESM.docx-1-11

Genes (6): XIAP SPATA2 MCL1 CASP6 HSPBAP1 BCL2
Column: 44313_2026_162_MOESM1_ESM.docx-1-11_1; 44313_2026_162_MOESM1_ESM.docx-1-12

Paper: PMC13504020
